Paper: PMC3382239 (part 1 of 2)
Source: Rummagene, which extracts columns of genes from supplementary tables. Genes are given as human symbols even where the study used another organism, and not in the table's order.

Column: pone.0039306.s007.xls-2196_UP_in_TE_vs_Embryo-Gene_Name
Caption: (Figure 2). The comprehensive lists of these signatures are presented in Tables S1 and **S2**  List of the 2,196 transcripts specific to the TE molecular signature.(XLS)  Click here for additional data file
Genes (1615): AAK1, AAR2, AASDHPPT, ABCC10, ABCG2, ABHD4, ABRACL, ACAA2, ACACA, ACAD9, ACADM, ACADVL, ACAT2, ACBD6, ACO2, ACOT7, ACOX1, ACOXL, ACSL3, ACSS2, ACTN1, ACTR1A, ACTR3, ACTR6, ADD1, ADGRG1, ADGRL2, ADGRV1, ADI1, ADK, ADM, ADSL, AFG2B, AFG3L2, AGAP1, AGAP3, AGFG1, AGO1, AGPAT2, AGPAT5, AHCYL1, AHNAK, AIF1L, AIMP1, AK2, AK3, AKAP12, AKIP1, AKR1A1, AKR7A2, ALAS1, ALDH2, ALDH3A2, ALDH6A1, ALG14, ALPP, AMMECR1, AMOTL2, ANAPC1, ANAPC16, ANAPC5, ANAPC7, ANKRD16, ANKRD27, ANKRD9, ANP32A, ANP32E, ANXA1, ANXA11, ANXA2, ANXA3, ANXA8, AOPEP, AP1G2, AP2B1, AP2M1, AP3D1, AP3M1, APEH, APIP, APMAP, APOC1, APRT, AQP3, ARB2A, ARFIP2, ARHGAP19, ARHGAP23, ARHGAP27, ARHGAP8, ARHGDIB, ARHGEF39, ARHGEF5, ARIH2, ARMC10, ARMH3, ARPC1A, ARPC2, ARPC3, ARPC4, ARPC5, ASAH1, ASAP1, ASNS, ASNSD1, ASRGL1, ASS1, ASXL1, ATIC, ATOX1, ATP11A, ATP11C, ATP5F1B, ATP5F1D, ATP5MC1, ATP5MC3, ATP5MF, ATP5PB, ATP5PO, ATP6V0A4, ATP6V1A, ATP6V1C1, ATP6V1C2, ATP6V1F, ATRAID, ATXN10, AUP1, AURKAIP1, AXIN1, B3GNT7, B4GALNT3, B4GALT5, BABAM1, BABAM2, BAG1, BAG2, BAG6, BANP, BAP1, BCAP29, BCAT1, BCKDHA, BET1, BEX2, BEX3, BID, BIN1, BIN2, BLOC1S1, BLOC1S2, BLOC1S5, BMAL2, BOLA1, BOLA3, BOP1, BORCS7, BRAT1, BRCA1, BSPRY, BTG2, BTN2A1, C10orf95, C11orf52, C14orf93, C19orf12, C1orf122, C1orf174, C1orf21, C2CD2, C4BPB, CA12, CA2, CAB39L, CACNA2D3, CAD, CALD1, CALM1, CAMK2D, CAND1, CANX, CAP1, CAPN2, CAPNS1, CAPZA1, CAPZA2, CARD10, CARS1, CASP2, CAST, CAV1, CBLB, CBS, CCDC167, CCDC43, CCDC47, CCDC8, CCDC97, CCKBR, CCN1, CCND3, CCR7, CCT3, CCT4, CCT6A, CD151, CD24, CD276, CD2AP, CD47, CD53, CD55, CD63, CD81, CDC123, CDC42BPA, CDC42EP4, CDC42SE1, CDC42SE2, CDCA7, CDCP1, CDK4, CDK6, CDKN1A, CDKN1C, CDX1, CDYL, CEBPB, CELF2, CENPU, CEP68, CERS5, CERT1, CES2, CFAP68, CFLAR, CHCHD1, CHCHD10, CHCHD3, CHCHD4, CHI3L2, CHKB, CHMP4A, CHMP4B, CHMP4C, CHPT1, CHST14, CIAO1, CIAPIN1, CITED2, CLASP2, CLCC1, CLCN6, CLCN7, CLDN4, CLIC1, CLN3, CLNS1A, CLPB, CLTA, CLTC, CMTM7, CNDP2, CNN2, CNPY2, CNPY3, COA3, COA4, COASY, COBL, COG2, COL1A1, COL21A1, COLEC12, COMMD3, COMMD7, COMMD9, COMT, COPB1, COPS6, COPZ1, COQ8A, COX14, COX15, COX18, COX20, COX5A, COX6B1, COX8A, CPNE3, CPSF1, CPSF3, CPVL, CREB3L4, CREBL2, CRELD1, CRIM1, CRIP1, CRK, CRTAP, CRTC3, CRYBG2, CSE1L, CSTPP1, CTBP1, CTBP2, CTDSPL, CTH, CTSA, CTSH, CTSL, CTSV, CTSZ, CTTN, CUEDC2, CYB561D2, CYB5R1, CYB5R3, CYBC1, CYC1, CYP11A1, CYP19A1, CYP51A1, CYRIA, DAB2, DAD1, DAG1, DALRD3, DAP, DAPK1, DAZAP1, DBN1, DBNDD2, DCAF1, DCAF10, DCAF11, DCP1B, DCPS, DCTD, DCTN2, DCUN1D1, DCUN1D2, DCXR, DDIT4L, DDOST, DDR1, DDRGK1, DDX23, DDX28, DDX31, DDX41, DDX56, DDX6, DECR2, DEDD2, DENND2D, DENND4B, DEPDC1, DEPP1, DERL1, DERL2, DESI1, DESI2, DEXI, DGCR2, DGCR8, DGKZ, DHCR24, DHCR7, DHRS3, DHRS7, DHTKD1, DIAPH3, DIMT1, DIO2, DLAT, DLG5, DLX3, DLX5, DMAC1, DNAJC1, DNAJC5, DNAJC6, DNM1L, DNMT1, DNMT3A, DNMT3B, DNMT3L, DNPH1, DNTTIP1, DOCK9, DOLK, DPF3, DPH1, DPH5, DPH7, DSC2, DSC3, DSG2, DSP, DTX4, DTYMK, DUS1L, DUSP6, DUT, DVL1, DVL3, DYNC1H1, DYNLRB1, E2F2, EBP, ECH1, ECHDC2, ECHS1, EDEM1, EDF1, EDNRB, EEF1G, EFEMP1, EFNA1, EGFR, EHD4, EI24, EIF2AK1, EIF2B1, EIF2B3, EIF2B4, EIF3C, EIF3D, EIF4E2, EIF4E3, EIF4EBP1, EIF4EBP2, EIF4EBP3, EIF4H, ELF3, ELF4, ELL2, ELOVL1, EMG1, EMILIN2, EML3, EMP2, ENDOG, ENO3, ENOX2, ENPEP, ENTPD6, ENTR1, ENTREP3, EPCAM, EPHB4, EPPK1, EPS8L2, ERBB3, ERC1, ERG28, ERGIC1, ERLIN2, ERMP1, ERP27, ERP29, ERVH48-1, ERVW-1, ESD, ESRP2, ESRRA, ESYT2, ETF1, ETV6, EXOC5, EXOC7, EXOSC4, EXT2, F3, FABP3, FABP5, FABP7, FADD, FAM107B, FAM110B, FAM120A, FAM149B1, FAM162A, FAM219B, FAM50A, FANCG, FANCL, FARSB, FASTKD4, FBLIM1, FBLN1, FBXO22, FBXO25, FBXO9, FDPS, FDX1, FEN1, FGFR3, FGFR4, FHL2, FIBP, FJX1, FKBP3, FKRP, FLAD1, FLNB, FLOT2, FNBP1L, FOLR1, FOXN3, FOXRED1, FRMD4A, FSCN1, FSTL1, FTH1, FTL, FTSJ1, FUCA2, FUT1, FYB1, FZD5, G3BP1, G6PC3, GABARAP, GADD45G, GAK, GALNT10, GALNT2, GAPDH, GAPVD1, GARRE1, GART, GAS2L3, GATA2, GATA3, GATAD1, GATAD2A, GATB, GBA1, GBA2, GBGT1, GCDH, GCM1, GCN1, GCNT2, GCSH, GDE1, GDF15, GEMIN4, GEMIN7, GFER, GFUS, GGCX, GID4, GID8, GJA5, GLA, GLDC, GLIPR2, GM2A, GMEB2, GMPPA, GMPPB, GNAS, GNB1, GNB1L, GOLPH3L, GORASP2, GOSR1, GOT1, GOT2, GPAA1, GPATCH4, GPHN, GPHRA, GPI, GPR108, GPRC5A, GRAMD2A, GRB10, GRB2, GREM2, GRHL1, GRHPR, GSE1, GSS, GSTK1, GSTO1, GSTP1, GSTZ1, GTF3A, GULP1, GYS1, H2AC25, H4C3, HACD3, HACL2, HADHA, HAPLN1, HARBI1, HAX1, HBE1, HDDC3, HDGF, HEBP2, HEG1, HEMK1, HERPUD1, HGH1, HIC2, HILPDA, HIRA, HIVEP1, HLA-C, HMGB1, HMGCS1, HMGN1, HMGN3, HMOX1, HOXC13, HPCAL1, HPDL, HPGD, HS6ST2, HSD17B1, HSD17B10, HSD17B11, HSD3B1, HSDL2, HSP90AB1, HSP90B1, HSPD1, HSPE1, HTATIP2, HTRA2, HTT, HUNK, HUWE1, IARS1, IDH3A, IDH3B, IDI1, IER2, IFITM1, IFITM2, IFITM3, IGF2BP1, IGSF3, IL11RA, IL6, IMMP2L, IMPDH2, INA, INAVA, INF2, INTS13, IP6K2, IPO4, IPO5, IRF2BP2, ISCA2, ISYNA1, ITGAE, ITGB4, ITGB5, ITSN1, JADE1, JADE2, JAGN1, JCAD, JPT1, JPT2, JTB, JUND, JUP, KANK4, KARS1, KATNBL1, KCMF1, KCNQ4, KCNV1, KCTD1, KCTD15, KDELR2, KDM4B, KDM6B, KDSR, KHDRBS1, KHNYN, KIAA0232, KIAA0930, KIAA1958, KIAA2013, KIF1C, KIF22, KIF26A, KIF3B, KLF6, KLHDC4, KLHL29, KLHL42, KLHL5, KRAS, KRT18, KRT19, KRTCAP2, KSR1, LAMA1, LAMA5, LAMC1, LAMP1, LAMP2, LAMTOR1, LAMTOR2, LAPTM5, LARGE2, LARP1, LARP4B, LARS2, LAS1L, LASP1, LAT, LCMT1, LDHB, LDLR, LEPROTL1, LETM1, LGALS3, LIMK2, LIMS1, LIN28A, LLGL2, LMAN2L, LONRF3, LPCAT3, LPCAT4, LPIN1, LPP, LRBA, LRFN1, LRP10, LRP2, LRPAP1, LRPPRC, LRRC56, LRRC58, LRRFIP1, LRSAM1, LSM12, LSM4, LSS, LYN, LYRM4, LZIC, M6PR, MACF1, MACROH2A1, MAEA, MAFK, MAGED1, MAGEF1, MAN2A1, MAN2A2, MAN2B1, MAN2B2, MANBA, MAP3K13, MAP4, MAP4K4, MAP7, MAPK14, MAPK9, MAPKAPK3, MARCKSL1, MARVELD2, MAU2, MAZ, MBOAT7, MCFD2, MCM3AP, MCMBP, MDH1, MDH2, ME2, MEAK7, MECR, MED12, MED13, MED22, MED28, MED9, MEF2B, MEMO1, MET, METTL13, METTL25B, METTL3, METTL5, MFN2, MGLL, MGST1, MGST3, MICALL1, MICOS10, MID1, MID1IP1, MIEN1, MIF, MIX23, MKKS, MKNK2, MLEC, MLLT1, MMAB, MME, MOB1A, MOB3B, MOGS, MORC4, MPI, MPP1, MPRIP, MPZL1, MREG, MRGPRX1, MRPL11, MRPL15, MRPL17, MRPL23, MRPL27, MRPL42, MRPL49, MRPL51, MRPL52, MRPL54, MRPL9, MRPS10, MRPS15, MRPS16, MRPS17, MRPS18A, MRPS2, MRPS25, MRPS27, MRPS5, MRPS7, MRPS9, MSMO1, MSTO1, MSX2, MTAP, MTCH2, MTDH, MTFP1, MTG1, MTHFD1, MTHFD1L, MTHFD2L, MTHFS, MTMR2, MTMR6, MTX1, MTX2, MUC15, MUTYH, MVP, MXRA7, MXRA8, MYCBP, MYCBP2, MYH10, MYL6, MYL6B, MYO9B, MYOF, NADK, NADSYN1, NAGK, NAPG, NAV1, NAXE, NCKIPSD, NCLN, NCOA3, NCOA4, NCOA7, NCOR2, NDC1, NDEL1, NDUFA12, NDUFA8, NDUFA9, NDUFB10, NDUFB11, NDUFB2, NDUFB4, NDUFC1, NDUFC2, NDUFS2, NDUFS3, NDUFS5, NDUFS6, NDUFS8, NDUFV2, NDUFV3, NECTIN2, NEIL3, NEK6, NENF, NFATC3, NFE2L1, NFE2L2, NFE2L3, NFXL1, NHERF1, NHSL3, NID1, NISCH, NIT1, NIT2, NKIRAS2, NLN, NLRP2, NME1, NME2, NMRAL1, NMRK2, NMT1, NOL7, NOMO2, NONO, NQO1, NR1H3, NR2F2, NR2F6, NRDC, NSD3, NSUN5, NT5C2, NT5C3B, NTPCR, NUBP2, NUDCD1, NUDCD3, NUDT9, NUP188, NUTF2, OCLN, ODR4, OLA1, OPA3, OSBPL3, OTULIN, OVOL1, P2RY6, P4HB, PACC1, PACSIN2, PAEP, PAICS, PAK2, PALLD, PANK4, PARK7, PARP6, PARVA, PBRM1, PBXIP1, PCBP2, PCGF2, PCSK6, PCSK7, PCYT1A, PDCD2, PDCD6, PDGFA, PDHA1, PDIA5, PDIA6, PDLIM1, PDSS2, PDXK, PEA15, PEBP1, PELO, PEPD, PERP, PFAS, PFKFB4, PFKP, PGF, PGK1, PGLS, PGM1, PGM2, PGRMC1, PHACTR2, PHAF1, PHB1, PHC2, PHF10, PHF20, PHGDH, PHKA1, PHKG2, PHPT1, PI4KA, PIAS4, PIDD1, PIERCE2, PIGL, PIGM, PIGX, PIK3R2, PINK1, PIR, PITPNC1, PKIB, PKIG, PKMYT1, PKP4, PLAC8, PLCD3, PLCG1, PLCXD1, PLEKHA1, PLEKHA6, PLEKHA8, PLIN2, PLOD1, PLOD3, PLPP3, PLS3, PLTP, PLXDC2, PLXNA1, PLXNA2, PLXNB2, PMF1, PML, PMVK, PNPLA3, POC1A, POFUT4, POGLUT2, POLD2, POLDIP2, POLDIP3, POLR2G, POLR2H, POLR2I, POLR3H, POMGNT1, POMT1, POU4F1, PPCDC, PPCS, PPFIBP2, PPIA, PPIB, PPIL1, PPM1F, PPM1J, PPME1, PPP1CB, PPP1R11, PPP1R13L, PPP1R7, PPP2R3A, PPP2R5A, PPP2R5E, PPP6R3, PPT1, PRCP, PRDM15, PRDX1, PRDX2, PRDX6, PREB, PRELID1, PRIM1, PRKAB1, PRKAR2A, PRKCD, PRMT2IP, PRMT5, PROM1, PRPF40A, PRXL2A, PSAP, PSAT1, PSENEN, PSMA1, PSMA4, PSMB1, PSMB10, PSMB2, PSMB3, PSMB4, PSMB5, PSMB7, PSMC1, PSMC2, PSMC3, PSMC5, PSMD11, PSMD4, PSMD7, PSME2, PSMG2, PTBP3, PTCD1, PTCH1, PTGES, PTGR1, PTPMT1, PTPN23, PTPRF, PUM1, PURA, PUSL1, PWWP2B, PXN, PYM1, QPRT, RAB11FIP4, RAB11FIP5, RAB18, RAB20, RAB31, RAB35, RAB3B, RABEPK, RAC1, RACK1, RAD23A, RAD9A, RAF1, RALA, RALBP1, RANBP1, RANGRF, RAP2B, RARS1, RASGRP2, RASSF2, RASSF4, RASSF7, RBCK1, RBM15B, RBM19, RBMS1, RBPMS, RCC1, RCN1, RDH11, RDH14, REEP1, REEP4, REEP5, RELCH, REPIN1, RER1, RETREG2, REXO4, RFLNA, RFLNB, RGCC, RGL1, RGL2, RGS19, RHEB, RHOD, RHOT2, RHOU, RIC1, RIDA, RIN2, RIN3, RIPOR1, RITA1, RLIG1, RNASEH2A, RNF169, RNF26, RNF39, RNF5, RNMT, RNPEP, RP9, RPAIN, RPL11, RPL13, RPL13A, RPL15, RPL19, RPL22, RPL23, RPL29, RPL3, RPL7A, RPLP0, RPLP2, RPN2, RPS15A, RPS16, RPS19, RPS2, RPS6KB1, RPS8, RPS9, RTKN, RTL8C, RUBCN, RUNX1, RUSC1, RUVBL1, RUVBL2, RXRA, S100A10, S100A13, S100A14, S100A16, S100A6, S100P, SAAL1, SACK1B, SACK1H, SAMM50, SAP30BP, SAPCD2, SATL1, SC5D, SCAMP3, SCAND3, SCD, SCO2, SCRIB, SDHC, SDR39U1, SEC11A, SEC11C, SEC22C, SEC31A, SELENOI, SELENOT, SEMA4C, SEMA6A, SEMA6D, SEPHS1, SEPHS2, SERBP1, SERGEF, SERPINB1, SERPINB9, SETD3, SETD4, SETD7, SF3B3, SFN, SFT2D1, SFXN1, SFXN4, SGMS1, SGPL1, SH3BGRL2, SH3BP4, SH3GL3, SHISA5, SHMT1, SHMT2, SHROOM3, SIGMAR1, SIL1, SINHCAF, SIRAL2, SLC11A2, SLC12A3, SLC15A2, SLC19A3, SLC1A3, SLC25A13, SLC25A24, SLC25A29, SLC26A11, SLC27A2, SLC2A1, SLC30A5, SLC30A9, SLC31A1, SLC35A2, SLC35A4, SLC35B2, SLC35B4, SLC35D2, SLC35E2B, SLC35E3, SLC35F6, SLC37A4, SLC38A1, SLC38A2, SLC38A6, SLC39A1, SLC39A13, SLC39A9, SLC3A2, SLC44A1, SLC44A2, SLC45A4, SLC49A4, SLC4A11, SLC5A6, SLC61A1, SLC6A19, SLC6A6, SLC7A11, SLC7A2, SLC7A5, SLC7A6, SLC7A7, SLC7A8, SLCO2A1, SMAD2, SMAD5, SMAD7, SMARCA4, SMARCAL1, SMARCC1, SMARCE1, SMPD1, SMPDL3A, SMUG1, SMYD5, SND1, SNW1, SNX10, SNX17, SNX2, SNX6, SNX7, SOD1, SORT1, SOX4, SP6, SPA17, SPAG9, SPARC, SPC24, SPC25, SPG7, SPINT1, SPOUT1, SPSB1, SPSB2, SPTLC1, SPTSSA, SQLE, SQSTM1, SRA1, SREBF1, SRF, SRPRB, SRSF3, SRXN1, SSBP1, SSBP3, SSBP4, SSR4, ST13, ST3GAL2, ST6GAL1, STAU2, STC2, STEAP3, STK10, STK17A, STMN1, STON2, STS, STUB1, STYXL1, SUCLG1, SUMO3, SUN3, SUPT6H, SURF1, SURF2, SUZ12, SWI5, SYNGR2, SYNGR3, TACC1, TACC2, TACO1, TACSTD2, TAGLN2, TALDO1, TARBP2, TAX1BP3, TBC1D16, TBC1D22A, TBC1D4, TBCD, TBL1X, TBL2, TBX2, TCF3, TCF7L2, TCIRG1, TCTN3, TDG, TDRP, TEAD1, TES, TET1, TEX10, TEX261, TFAP2A, TFCP2L1, TFDP1, TFEB, TFRC, TGFBR2, TGM1, THADA, THAP4, THEM4, THOC1, THOP1, TKT, TLCD1, TLCD3A, TLCD4, TLE1, TLE3, TLN2, TLR7, TM7SF3, TM9SF1, TM9SF2, TMED10, TMED3, TMED8, TMEM106C, TMEM120A, TMEM147, TMEM164, TMEM205, TMEM245, TMEM254, TMEM258, TMEM259, TMEM45B, TMEM62, TMEM97, TMPRSS13, TMPRSS2, TMSB10, TMTC3, TNFAIP8, TNFRSF10B, TNFRSF21, TNIP1, TNIP2, TNS3, TOB1, TP53INP1, TP63, TPCN1, TPD52L1, TPGS2, TPI1, TPM3, TPM4, TPP1, TPR, TPRN, TRADD, TRAF3, TRAF4, TRAM1, TRAPPC12, TRAPPC2L, TRAPPC3, TRAPPC5, TRERF1, TRIM2, TRIM24, TRIM33, TRIP6, TRUB2, TSEN15, TSEN2, TSEN54, TSLIG3B, TSPAN14, TSPAN3, TST, TTC17, TTLL12, TUBA1A, TUBB, TUBB6, TUBG1, TUFM, TXNDC12, TXNDC5, TXNIP, TXNL4A, TXNRD1, TYK2, TYRO3, UBALD2, UBAP2L, UBASH3B, UBE2A, UBE2E3, UBE2G2, UBE2J1, UBE2L3, UBE4B, UBL4A, UBQLN4, UBR5, UCK2, UFC1, UFD1, UMPS, UNC45A, UNC50, UPP1, UPRT, UQCC1, UQCR11, UQCRC1, UROS, USE1, USP22, USP48, UTP14C, UTP25, UTRN, VAMP8, VANGL1, VANGL2, VAPA, VARS1, VAV2, VCL, VCP, VEGFA, VGLL1, VOPP1, VPS26A, VPS26B, VPS28, VPS4A, VTI1B, WARS1, WASHC5, WBP1L, WDR1, WDR27, WDR48, WDR6, WDR77, WDR91, WIPI1, WLS, WNT11, WNT6, WNT9A, WWC1, WWTR1, XAGE3, XBP1, XIAP, XPA, XPC, XPNPEP1, XPO6, XRCC5, XRCC6, YARS1, YBX3, YIF1A, YIPF3, YIPF6, YWHAZ, ZBTB45, ZCCHC3, ZDHHC11, ZDHHC16, ZDHHC24, ZDHHC5, ZDHHC6, ZFP36L2, ZFP64, ZFYVE26, ZMIZ1, ZMYM3, ZMYND11, ZNF133, ZNF141, ZNF165, ZNF219, ZNF317, ZNF513, ZNF532, ZNF576, ZNF609, ZNRF1, ZPR1, ZXDC, ZYG11B

Column: pone.0039306.s009.xls-D3_embryo_and_MII_oocyte-Gene_Name
Caption: of MII oocytes, day 3 embryos, TE cells and hESCs samples (comprehensive list in **Table S4**)  List of the transcripts included in the signatures analyzed in this manuscript. (a) Day 3 embryo/MII oocyte signature, (b) Day 3 embryo/hESC signature, (c) TE/MII oocyte signature, (d) TE/hESC signature, (e) specific day 3 embryo signature and (f) specific TE signature.(XLS)  Click here for additional data file
Genes (398): ABCB1, ABLIM2, ACTL8, ACTR2, ADAD1, ADAM9, ADAMTS9, ADPGK, AGK, AK5, AKR1C1, AKR1C3, ALDH1A2, ALMS1, AMACR, AMFR, AMPH, ANKRD12, ANKRD13A, ANKRD37, ARAP2, ARG2, ARHGAP18, ARHGEF7, ARMC2, ARMH3, ATF2, AURKA, AURKC, BAGE, BAZ1A, BBS9, BCL2L10, BMP6, BOD1, BPGM, BTG4, CABYR, CALML4, CAPN13, CAPN3, CARMIL1, CCDC186, CCND2, CD36, CDH17, CDK12, CDK7, CELSR1, CEMIP2, CENPA, CEP57, CEP78, CFAP53, CFAP58, CFAP92, CKMT2, CLCN4, CLEC4C, CLINT1, CNBD1, CNNM1, CNNM2, CNOT6L, CNRIP1, CNST, CPEB1, CPEB2, CPEB4, CSF1R, CSRP1, CUL5, CUX1, CWF19L2, DAPP1, DAW1, DAZL, DCDC2, DCLK2, DCP1A, DCP2, DCT, DDX4, DDX43, DDX59, DEPDC7, DERL3, DLST, DMGDH, DMRTB1, DNAAF9, DNAH10, DNAH12, DNAJC13, DNMT1, DOP1A, DPPA3, DPPA5, DRC11, EBF1, EDAR, EFHC2, EID3, EIF4ENIF1, EIF5B, ELAVL1, ELMO2, EMILIN2, ENTREP1, ERO1B, ETV5, FAM222B, FAM76B, FAM9A, FAT2, FBXL20, FBXO15, FBXO27, FBXO43, FBXO45, FBXW11, FER, FEZF2, FGFR1OP2, FHOD3, FIGLA, FNBP1, FOXR1, FTCD, GAB1, GABPA, GCNT3, GDAP1, GDF9, GEMIN5, GFM1, GFPT1, GGNBP2, GINS3, GKAP1, GLYATL1, GNA13, GNA14, GNG12, GNPDA2, GNS, GPR39, GRK5, GYG1, H1-1, H4C8, HABP2, HDAC9, HDC, HEATR1, HENMT1, HHLA2, HSPA1A, HSPA1B, HTATSF1, HTR3C, HYLS1, IER3IP1, IFFO1, IGSF10, IL23R, ING3, INTS8, IPO8, IQGAP1, IRAG2, ITIH5, ITPR1, IVNS1ABP, KALRN, KDM3A, KHDC3L, KIF3A, KIF4A, KLF11, KLF2, LAD1, LEF1, LGALS8, LHX2, LIMA1, LINGO2, LMOD3, LRP6, LRRC17, LRRC8E, LYVE1, MAGOH, MAP3K7CL, MAST4, MBNL1, MCTP1, MCTP2, MFN1, MGST2, MOSPD2, MPHOSPH8, MRC1, MSRA, MTARC2, MTF1, MTM1, MTMR3, MYO9A, NAV3, NDE1, NEK1, NEO1, NF1, NFATC1, NKX3-1, NLRP11, NLRP13, NLRP4, NLRP5, NLRP9, NOL4L, NPC1, NR2E1, NSG1, NUP98, OOSP2, OXT, PAIP1, PARD6G, PARL, PCGF6, PCNA, PCP4L1, PDCD6, PDCL, PDCL3, PDE8B, PDGFRL, PEX13, PHF13, PHF3, PHF5A, PIAS1, PIK3R1, PIP5K1B, PLA2G4C, PLCL1, PLEK2, PLXNA4, PNLDC1, POPDC1, PPEF1, PPHLN1, PPIG, PPP1R12A, PPP1R14C, PPP2R2C, PPP3R1, PREPL, PRR23E, PSEN2, PTEN, PTTG1, RAB22A, RAC2, RASA3, RB1CC1, RBMX2, RFPL3, RIMKLA, RMND5A, RND1, RNF122, RNF125, RUNDC3B, SAXO1, SCYL3, SEC24A, SERHL2, SERTAD3, SGO2, SIAH1, SIGLEC10, SLC12A5, SLC13A3, SLC25A14, SLC27A6, SLC3A1, SLC41A2, SLC4A7, SLC6A5, SLC7A9, SLC8A1, SLC8A2, SLCO3A1, SMARCA2, SMN1, SNAPC1, SNIP1, SPAG6, SPATA2, SPATA6L, SPDL1, SPMIP5, SPRTN, SQOR, STAG3, STK31, STK32B, STK35, SUSD6, SYNE1, SYNM, SYNRG, SYT17, SYTL2, SYTL3, TAF4B, TAF5, TANC1, TAX1BP1, TBCC, TBPL1, TCL1A, TCL1B, TCP11, TDRD6, TECTA, TENT4B, TENT5C, TESC, TEX14, THNSL1, THYN1, TIPARP, TLE6, TLL1, TMEM185A, TMEM252, TMEM50B, TNFSF13, TP53TG3, TRAF6, TRAK2, TRIT1, TRPC3, TSPAN12, TTC39C, TUBA4B, TUBAL3, TULP3, UBE2B, UBE2Q2, UBE2R2, UBE2W, UBQLN1, UGCG, UHMK1, UHRF1, ULK2, UNC13C, UNG, USP12, USP2, USP34, USP35, VWA5A, WDR47, WIPF2, XPR1, YARS2, YBX2, YPEL5, ZAR1, ZBTB37, ZBTB43, ZHX1, ZNF107, ZNF148, ZNF155, ZNF177, ZNF18, ZNF184, ZNF202, ZNF281, ZNF285, ZNF304, ZNF419, ZNF502, ZNF530, ZNF675, ZNF689, ZP1, ZP2, ZP3, ZP4, ZSWIM3

Column: pone.0039306.s009.xls-D3_embryo_and_hESC_signature-Gene_Name
Genes (102): ACBD3, ATG12, ATP1B1, ATP8B3, C1GALT1, C3, CAMTA1, CARF, CDIP1, CFAP97, CLGN, CNTRL, CPT1C, DDX50, DNAJB6, EFNB3, ELL2, ENO2, EPHA1, EPOR, F11R, FAM162B, FBXO5, FHL1, FOXO1, FZD7, HAT1, HDAC2, HSPA2, IFFO1, IRX3, JAM2, KBTBD6, KCNMB4, KIAA1191, KIF1A, KIF1B, KIT, KLHL15, LAPTM4A, LEMD3, LTBP1, LUC7L2, LUC7L3, MAPK1, MT1E, MTPAP, MYB, NAMPT, NANOG, NEK2, NOAZFP, NOVA1, NPTX2, NUP153, NUP35, PDK3, PEX11B, PMAIP1, PNISR, PNMA1, PNRC1, PPP4R3A, PRMT2, PRPF3, PWWP2A, RAB1A, RAB6B, RABGAP1, RIF1, RLIM, RNF168, RSL24D1, SCGB3A2, SDC2, SDE2, SH3BGRL, SHOC2, SHQ1, SIRT1, SLC16A1, SLC25A36, SPG11, SRSF1, STOM, STRADB, STYX, TAC1, TAF7, TFPI2, THEMIS2, TRA2B, UBXN7, UPF2, URGCP, USP9X, VRTN, YLPM1, ZFAND6, ZNF226, ZNF300, ZNHIT6

Column: pone.0039306.s009.xls-TE_and_MII_oocyte_signature-Gene_Name
Genes (27): ALAS1, ASXL1, ATP6V1C2, CCND3, CYP19A1, ERP27, KSR1, LRP2, MAFK, MGLL, MKNK2, MSX2, NCOA3, NLRP2, NR2F2, PARP6, PHC2, POU4F1, PRKAR2A, RAB20, RALBP1, SLC49A4, SLC7A7, SMAD5, TMEM245, TP63, TSEN2

Column: pone.0039306.s009.xls-TE_and_hESC_signature-Gene_Name
Genes (972): AAK1, ABHD4, ABRACL, ACACA, ACAD9, ACADM, ACADVL, ACBD6, ACO2, ACOT7, ACOX1, ACSL3, ACTN1, ACTR1A, ACTR6, ADGRL2, ADGRV1, ADK, ADM, ADSL, AFG2B, AFG3L2, AGFG1, AGO1, AHNAK, AIF1L, AIMP1, AK2, AKAP12, AKIP1, AKR1A1, ALDH2, ALDH3A2, ALDH6A1, ALG14, AMMECR1, AMOTL2, ANAPC1, ANAPC16, ANKRD16, ANKRD27, ANKRD9, ANP32A, ANP32E, ANXA1, ANXA11, ANXA3, AP1G2, AP2B1, AP2M1, AP3D1, AP3M1, APEH, APMAP, APRT, ARFIP2, ARHGAP19, ARHGAP27, ARHGAP8, ARHGEF39, ARHGEF5, ARIH2, ARMH3, ARPC3, ARPC4, ASNS, ASNSD1, ASRGL1, ATIC, ATP11C, ATP5F1B, ATP5F1D, ATP5MC1, ATP5MF, ATP5PB, ATP5PO, ATP6V1A, ATP6V1C1, ATP6V1F, ATRAID, AXIN1, B3GNT7, B4GALNT3, BABAM1, BABAM2, BAG1, BAG2, BAG6, BCAP29, BCAT1, BCKDHA, BET1, BEX2, BEX3, BID, BLOC1S2, BMAL2, BOLA3, BOP1, BORCS7, BRAT1, BRCA1, BSPRY, BTG2, BTN2A1, C10orf95, C1orf21, C2CD2, CA2, CAB39L, CAD, CAMK2D, CAPNS1, CAPZA2, CARD10, CARS1, CASP2, CAV1, CBLB, CBS, CCDC167, CCDC43, CCDC47, CCDC8, CCT3, CCT4, CCT6A, CD151, CD24, CD276, CD2AP, CD47, CD63, CDC123, CDCA7, CDCP1, CDK4, CDK6, CDKN1A, CDKN1C, CDYL, CEBPB, CENPU, CEP68, CERT1, CES2, CFAP68, CHCHD1, CHCHD10, CHCHD4, CHMP4A, CHMP4B, CHMP4C, CHST14, CITED2, CLASP2, CLCC1, CLCN6, CLIC1, CLN3, CLNS1A, CMTM7, CNDP2, CNN2, CNPY2, CNPY3, COA3, COASY, COBL, COG2, COL1A1, COMMD7, COMT, COPS6, COPZ1, COX15, COX18, COX20, COX8A, CPNE3, CPSF1, CPSF3, CPVL, CREB3L4, CREBL2, CRIM1, CRTAP, CRYBG2, CSE1L, CSTPP1, CTBP1, CTH, CTSA, CUEDC2, CYB561D2, CYB5R3, CYBC1, CYC1, CYRIA, DAB2, DAD1, DALRD3, DAZAP1, DBN1, DBNDD2, DCAF1, DCAF11, DCP1B, DCTD, DCTN2, DCUN1D1, DCXR, DDIT4L, DDOST, DDRGK1, DDX23, DDX28, DDX41, DDX6, DECR2, DENND4B, DEPDC1, DESI2, DEXI, DGKZ, DHCR24, DHCR7, DHRS3, DHRS7, DIAPH3, DIMT1, DIO2, DLAT, DLG5, DMAC1, DNAJC5, DNMT1, DNMT3A, DNPH1, DOLK, DPH1, DPH5, DPH7, DSC2, DSG2, DSP, DTX4, DUS1L, DUT, DVL3, DYNC1H1, DYNLRB1, ECH1, ECHS1, EDF1, EDNRB, EFEMP1, EHD4, EIF2B3, EIF2B4, EIF3C, EIF3D, EIF4EBP1, EIF4EBP2, EIF4EBP3, EIF4H, ELL2, EMG1, EMP2, ENOX2, ENTPD6, EPCAM, EPHB4, EPPK1, EPS8L2, ERBB3, ERG28, ERLIN2, ERP29, ERVH48-1, ESD, ESRRA, ETF1, ETV6, EXOC5, EXOC7, EXOSC4, EXT2, F3, FABP3, FABP5, FABP7, FADD, FAM110B, FAM149B1, FAM162A, FAM219B, FAM50A, FANCG, FARSB, FASTKD4, FBLIM1, FBXO22, FBXO25, FDPS, FDX1, FGFR4, FHL2, FIBP, FJX1, FKBP3, FKRP, FLAD1, FLNB, FLOT2, FNBP1L, FOXN3, FOXRED1, FRMD4A, FSTL1, FTH1, FTSJ1, FUCA2, FUT1, FZD5, G3BP1, G6PC3, GABARAP, GADD45G, GALNT10, GAPDH, GAPVD1, GARRE1, GART, GATAD1, GBA1, GBA2, GCDH, GCNT2, GCSH, GDE1, GDF15, GEMIN4, GEMIN7, GGCX, GID8, GMEB2, GMPPA, GMPPB, GNAS, GNB1L, GOSR1, GPAA1, GPHN, GPHRA, GPI, GPR108, GRB10, GRHPR, GSE1, GSTO1, GSTZ1, GTF3A, GULP1, GYS1, H4C3, HACD3, HACL2, HADHA, HAPLN1, HAX1, HDDC3, HIVEP1, HLA-C, HMGB1, HMGCS1, HMGN1, HMGN3, HPGD, HS6ST2, HSD17B1, HSD17B10, HSDL2, HSP90AB1, HSPD1, HTATIP2, HTT, HUNK, HUWE1, IARS1, IDH3B, IFITM1, IFITM2, IFITM3, IGF2BP1, IL6, IMMP2L, IMPDH2, INAVA, INTS13, IP6K2, IPO4, IRF2BP2, ISCA2, ISYNA1, JADE1, JADE2, JPT1, JPT2, JTB, JUND, JUP, KARS1, KATNBL1, KCTD1, KCTD15, KDELR2, KDM4B, KDSR, KHNYN, KIAA0232, KIAA0930, KIAA1958, KIF22, KIF26A, KRAS, KRT18, KRT19, LAMA1, LAMC1, LAMP2, LAMTOR1, LARGE2, LARP4B, LARS2, LAS1L, LASP1, LEPROTL1, LETM1, LGALS3, LIMK2, LIMS1, LIN28A, LMAN2L, LPCAT3, LPIN1, LRBA, LRPPRC, LRRFIP1, LSM12, LSM4, LYN, LYRM4, LZIC, MACF1, MACROH2A1, MAGED1, MAGEF1, MAN2B1, MANBA, MAP3K13, MAP4K4, MAP7, MAPK14, MAPKAPK3, MARCKSL1, MARVELD2, MAU2, MBOAT7, MCFD2, MDH1, MDH2, ME2, MEAK7, MECR, MED13, MED22, MED28, MEF2B, MET, METTL13, METTL3, METTL5, MGST1, MICALL1, MICOS10, MID1, MID1IP1, MIF, MKKS, MME, MOB1A, MOGS, MPI, MPP1, MPRIP, MPZL1, MREG, MRPL11, MRPL15, MRPL23, MRPL27, MRPL42, MRPL51, MRPL52, MRPL54, MRPL9, MRPS10, MRPS15, MRPS18A, MRPS2, MRPS25, MRPS27, MRPS5, MSTO1, MTAP, MTCH2, MTDH, MTFP1, MTG1, MTHFD1, MTHFD1L, MTHFD2L, MTMR2, MTMR6, MTX2, MYH10, MYL6, MYL6B, NADSYN1, NAGK, NAPG, NAV1, NAXE, NCLN, NCOA7, NCOR2, NDC1, NDUFA12, NDUFA8, NDUFB10, NDUFB4, NDUFC1, NDUFC2, NDUFS2, NDUFS3, NDUFS5, NDUFS6, NDUFS8, NDUFV3, NECTIN2, NFE2L1, NFE2L2, NFXL1, NHERF1, NHSL3, NID1, NISCH, NIT1, NIT2, NME1, NME2, NMRAL1, NMRK2, NONO, NQO1, NR1H3, NR2F2, NR2F6, NRDC, NSD3, NSUN5, NT5C2, NT5C3B, NTPCR, NUBP2, NUDCD3, NUDT9, NUP188, NUTF2, ODR4, OLA1, OTULIN, PACC1, PAICS, PANK4, PBXIP1, PCBP2, PCGF2, PCSK7, PCYT1A, PDCD2, PDIA6, PDXK, PEA15, PEBP1, PEPD, PERP, PFAS, PFKP, PGK1, PGLS, PGM1, PGRMC1, PHACTR2, PHB1, PHF20, PHGDH, PHKA1, PHPT1, PI4KA, PIDD1, PIGM, PINK1, PIR, PKIB, PKIG, PKP4, PLCG1, PLCXD1, PLEKHA8, PLOD1, PLOD3, PLPP3, PLS3, PLTP, PLXDC2, PLXNA1, PLXNB2, PMF1, PMVK, POC1A, POLR2I, POMGNT1, PPCS, PPIB, PPIL1, PPM1F, PPM1J, PPP1R7, PPP2R3A, PPP2R5E, PPT1, PRCP, PRDM15, PRDX2, PREB, PRIM1, PRKAB1, PRKCD, PRMT2IP, PRMT5, PROM1, PRXL2A, PSAP, PSAT1, PSENEN, PSMA1, PSMB10, PSMB3, PSMB4, PSMB5, PSMC2, PSMC3, PSMD7, PSMG2, PTBP3, PTCD1, PTCH1, PTPMT1, PTPN23, PTPRF, PUM1, PURA, PUSL1, PWWP2B, QPRT, RAB18, RAB31, RAB35, RAB3B, RABEPK, RAC1, RACK1, RAD23A, RANBP1, RANGRF, RARS1, RASSF2, RASSF4, RASSF7, RBCK1, RBM15B, RBM19, RBMS1, RBPMS, RCN1, RDH11, RDH14, REEP5, RER1, RHEB, RHOT2, RHOU, RIC1, RIDA, RIN2, RITA1, RLIG1, RNASEH2A, RNF26, RNF5, RNMT, RPAIN, RPL11, RPL13, RPL13A, RPL22, RPL29, RPL3, RPL7A, RPLP2, RPS16, RPS19, RPS6KB1, RPS8, RPS9, RTKN, RTL8C, RUBCN, RUVBL1, RUVBL2, RXRA, S100A10, S100A6, SACK1B, SACK1H, SAMM50, SAPCD2, SATL1, SC5D, SCAMP3, SCD, SCO2, SDHC, SDR39U1, SEC31A, SELENOI, SEMA6A, SEMA6D, SEPHS1, SERBP1, SERGEF, SERPINB1, SETD4, SETD7, SFT2D1, SFXN1, SGPL1, SH3BP4, SH3GL3, SHMT1, SHROOM3, SIL1, SINHCAF, SLC1A3, SLC25A24, SLC25A29, SLC26A11, SLC27A2, SLC2A1, SLC30A9, SLC31A1, SLC35A4, SLC35B4, SLC35E2B, SLC35E3, SLC35F6, SLC37A4, SLC38A1, SLC38A2, SLC39A1, SLC39A13, SLC39A9, SLC3A2, SLC44A1, SLC44A2, SLC6A6, SLC7A11, SLC7A2, SLC7A5, SLC7A6, SLCO2A1, SMAD7, SMARCA4, SMARCAL1, SMARCC1, SMARCE1, SMUG1, SMYD5, SNX10, SNX17, SNX2, SNX7, SOX4, SPAG9, SPARC, SPC24, SPC25, SPINT1, SPSB2, SPTSSA, SQLE, SQSTM1, SRA1, SRPRB, SRSF3, SSBP1, SSBP4, SSR4, ST3GAL2, ST6GAL1, STAU2, STC2, STEAP3, STK17A, STMN1, STON2, STUB1, STYXL1, SUCLG1, SUMO3, SUPT6H, SURF1, SUZ12, SYNGR2, TACO1, TACSTD2, TAGLN2, TARBP2, TAX1BP3, TBC1D16, TBC1D4, TBCD, TBL1X, TBL2, TCF3, TCF7L2, TCTN3, TDG, TEAD1, TET1, TFCP2L1, TFRC, TGFBR2, THEM4, THOC1, THOP1, TKT, TLCD1, TLCD3A, TLE1, TLE3, TM9SF2, TMED3, TMEM120A, TMEM147, TMEM205, TMEM254, TMEM258, TMPRSS2, TMSB10, TMTC3, TNFRSF10B, TNFRSF21, TNIP1, TNS3, TPD52L1, TPGS2, TPI1, TPM3, TPM4, TPP1, TRAF4, TRAM1, TRAPPC12, TRAPPC2L, TRAPPC5, TRIM2, TRIM24, TRIP6, TRUB2, TSEN2, TSEN54, TSLIG3B, TSPAN14, TSPAN3, TST, TTC17, TTLL12, TUBA1A, TUBB, TUBG1, TUFM, TXNDC12, TXNIP, TXNL4A, TXNRD1, TYRO3, UBE2E3, UBE2G2, UBE2J1, UBL4A, UBQLN4, UBR5, UCK2, UFD1, UNC45A, UNC50, UPP1, UQCC1, UQCR11, UQCRC1, UROS, USE1, USP48, UTP14C, VAMP8, VANGL2, VARS1, VAV2, VCP, VEGFA, VOPP1, VPS26A, VPS26B, VPS28, VTI1B, WARS1, WDR1, WDR27, WDR48, WDR6, WDR77, WDR91, WIPI1, WLS, WWTR1, XBP1, XIAP, XPNPEP1, XRCC6, YARS1, YBX3, YIF1A, YIPF3, YWHAZ, ZDHHC16, ZDHHC6, ZFP36L2, ZFYVE26, ZMIZ1, ZMYM3, ZMYND11, ZNF133, ZNF165, ZNF219, ZNF317, ZNF532, ZNF609, ZNRF1, ZYG11B
